Paper: PMC7586238
Gene lists read by software from the paper's tables and supplementary files (Rummagene). Names were converted to human gene symbols, whatever the organism studied; row order is not kept.

Column: mmc2.docx-0-Unnamed_0
Genes (9): CD8A, CD274, VEGFA, HAVCR2, FOXP3, PDCD1LG2, CD68, CD4, CD163
